Gene lists read by software from the paper's tables and supplementary files (Rummagene). Names were converted to human gene symbols, whatever the organism studied; row order is not kept.

Genes (7): INS, MCHR1, PDX1, POMC, PPARGC1A, SLC6A4, TACSTD2
Column: v1.xml-Table_1-Candidate_genes_EWAS

Paper: PMC7116747
